Paper: PMC6342650
Source: Rummagene, which extracts columns of genes from supplementary tables. Genes are given as human symbols even where the study used another organism, and not in the table's order.

Column: v1.xml-Table_2-Factor
Genes (6): AR, IRF1, POU5F1, SP1, SP3, YY1
